Source: Rummagene, which extracts columns of genes from supplementary tables. Genes are given as human symbols even where the study used another organism, and not in the table's order.

Genes (9): CDKN2A, FAM47E, FLG, GRAMD2A, H2AC11, LRP8, MMP16, OR1C1, TYMP
Column: 41419_2023_5908_MOESM12_ESM.xlsx-All_gene_lists_GMT_13-Unnamed_276
Caption: 2.0-fold change (fc) and adjusted FDR of p < 0.05 (Fig. S1B and Table **S3**)  Table S3

Genes (9): DSC2, FCGBP, KRT86, PALM, PMAIP1, QPRT, SHC2, SPOCK2, WDR91
Column: 41419_2023_5908_MOESM12_ESM.xlsx-All_gene_lists_GMT_13-Unnamed_277
Caption: 2.0-fold change (fc) and adjusted FDR of p < 0.05 (Fig. S1B and Table **S3**)  Table S3

Genes (9): CENPF, CLDN11, CTTNBP2, GPRC5C, KCNG1, KMO, PAPSS2, PCSK1, SLC12A4
Column: 41419_2023_5908_MOESM12_ESM.xlsx-All_gene_lists_GMT_13-Unnamed_278
Caption: 2.0-fold change (fc) and adjusted FDR of p < 0.05 (Fig. S1B and Table **S3**)  Table S3

Genes (9): DNALI1, EXO1, KLRC1, MYBL2, MYO1F, PCDH19, RAC2, TSPAN7, ZNF703
Column: 41419_2023_5908_MOESM12_ESM.xlsx-All_gene_lists_GMT_13-Unnamed_279
Caption: 2.0-fold change (fc) and adjusted FDR of p < 0.05 (Fig. S1B and Table **S3**)  Table S3

Genes (9): BCL2, CHRNA5, FGD3, H3C2, MKI67, PDE10A, SIPA1, TPSG1, ZFP36
Column: 41419_2023_5908_MOESM12_ESM.xlsx-All_gene_lists_GMT_13-Unnamed_280
Caption: 2.0-fold change (fc) and adjusted FDR of p < 0.05 (Fig. S1B and Table **S3**)  Table S3

Genes (9): AIM2, ANK2, ASPM, ASTN2, BIRC5, CCL22, ITGA9, LAMA2, SPATA46
Column: 41419_2023_5908_MOESM12_ESM.xlsx-All_gene_lists_GMT_13-Unnamed_281
Caption: 2.0-fold change (fc) and adjusted FDR of p < 0.05 (Fig. S1B and Table **S3**)  Table S3

Genes (9): ADCYAP1, CD48, CUBN, HAPLN3, IFIT3, KCNJ11, SYNE1, TESMIN, TINAGL1
Column: 41419_2023_5908_MOESM12_ESM.xlsx-All_gene_lists_GMT_13-Unnamed_282
Caption: 2.0-fold change (fc) and adjusted FDR of p < 0.05 (Fig. S1B and Table **S3**)  Table S3

Genes (7): ARHGEF38, CDCA2, CDKN2A, CNKSR2, DGAT2, GZMB, MPP2
Column: 41419_2023_5908_MOESM12_ESM.xlsx-All_gene_lists_GMT_13-Unnamed_283
Caption: 2.0-fold change (fc) and adjusted FDR of p < 0.05 (Fig. S1B and Table **S3**)  Table S3

Genes (9): EDARADD, EDN1, ENPP1, EVL, IL2RB, INKA2, PDGFD, ST8SIA1, VSNL1
Column: 41419_2023_5908_MOESM12_ESM.xlsx-All_gene_lists_GMT_13-Unnamed_284
Caption: 2.0-fold change (fc) and adjusted FDR of p < 0.05 (Fig. S1B and Table **S3**)  Table S3

Genes (9): ABCA6, ABI3, FBLN1, KCNA3, KLK4, RAB11FIP1, SDC1, SLCO5A1, VANGL2
Column: 41419_2023_5908_MOESM12_ESM.xlsx-All_gene_lists_GMT_13-Unnamed_285
Caption: 2.0-fold change (fc) and adjusted FDR of p < 0.05 (Fig. S1B and Table **S3**)  Table S3

Genes (8): CCDC169, IL4R, JAK3, PDE4B, PROB1, RSAD2, ZNF214, ZNF521
Column: 41419_2023_5908_MOESM12_ESM.xlsx-All_gene_lists_GMT_13-Unnamed_286
Caption: 2.0-fold change (fc) and adjusted FDR of p < 0.05 (Fig. S1B and Table **S3**)  Table S3

Genes (9): C4orf50, CCL2, IRS1, KIF14, LYVE1, NRK, SLC16A6, SLCO5A1, SYNPO
Column: 41419_2023_5908_MOESM12_ESM.xlsx-All_gene_lists_GMT_13-Unnamed_287
Caption: 2.0-fold change (fc) and adjusted FDR of p < 0.05 (Fig. S1B and Table **S3**)  Table S3

Genes (8): ANLN, GPC3, HSPA2, OAS2, SLC12A2, TAGLN, TMEM158, TTC7A
Column: 41419_2023_5908_MOESM12_ESM.xlsx-All_gene_lists_GMT_13-Unnamed_288
Caption: 2.0-fold change (fc) and adjusted FDR of p < 0.05 (Fig. S1B and Table **S3**)  Table S3

Genes (9): ACVRL1, ADAMTS1, CDHR3, KCNJ15, MED12L, RIPK4, SEMA6D, TTK, ULBP3
Column: 41419_2023_5908_MOESM12_ESM.xlsx-All_gene_lists_GMT_13-Unnamed_289
Caption: 2.0-fold change (fc) and adjusted FDR of p < 0.05 (Fig. S1B and Table **S3**)  Table S3

Genes (8): CCDC9B, CFAP157, FAM234B, KIF5C, MAD1L1, SCARA5, TMEM158, TMEM40
Column: 41419_2023_5908_MOESM12_ESM.xlsx-All_gene_lists_GMT_13-Unnamed_290
Caption: 2.0-fold change (fc) and adjusted FDR of p < 0.05 (Fig. S1B and Table **S3**)  Table S3

Genes (8): EBF4, FBXL20, GREM2, PARD6B, PARP15, PERP, RIPK4, SYNPO2
Column: 41419_2023_5908_MOESM12_ESM.xlsx-All_gene_lists_GMT_13-Unnamed_291
Caption: 2.0-fold change (fc) and adjusted FDR of p < 0.05 (Fig. S1B and Table **S3**)  Table S3

Genes (9): EPHA3, IFFO1, MDGA2, MEX3A, MUC1, SPARCL1, TMEM40, TMPRSS13, TMPRSS6
Column: 41419_2023_5908_MOESM12_ESM.xlsx-All_gene_lists_GMT_13-Unnamed_292
Caption: 2.0-fold change (fc) and adjusted FDR of p < 0.05 (Fig. S1B and Table **S3**)  Table S3

Genes (8): ETNK2, MAP3K14, MYO16, NR2F1, PERP, RTN1, SLC16A10, SOCS3
Column: 41419_2023_5908_MOESM12_ESM.xlsx-All_gene_lists_GMT_13-Unnamed_293
Caption: 2.0-fold change (fc) and adjusted FDR of p < 0.05 (Fig. S1B and Table **S3**)  Table S3

Genes (9): CFAP70, CUBN, DNAH7, EGFL6, FLRT2, KRABD1, SLC2A14, SMOC2, UTRN
Column: 41419_2023_5908_MOESM12_ESM.xlsx-All_gene_lists_GMT_13-Unnamed_294
Caption: 2.0-fold change (fc) and adjusted FDR of p < 0.05 (Fig. S1B and Table **S3**)  Table S3

Genes (9): C11orf96, CCNP, H2AC14, MDGA2, RBM11, SFN, SLFN13, TMCO4, TPSAB1
Column: 41419_2023_5908_MOESM12_ESM.xlsx-All_gene_lists_GMT_13-Unnamed_295
Caption: 2.0-fold change (fc) and adjusted FDR of p < 0.05 (Fig. S1B and Table **S3**)  Table S3

Genes (9): ALDH1A3, BCAN, CASP4, CFAP43, PLA2G7, REEP6, SLC12A1, SLC7A14, SPEG
Column: 41419_2023_5908_MOESM12_ESM.xlsx-All_gene_lists_GMT_13-Unnamed_296
Caption: 2.0-fold change (fc) and adjusted FDR of p < 0.05 (Fig. S1B and Table **S3**)  Table S3

Genes (8): CBX7, CEP55, GLI2, PBOV1, PRRG3, SPAG5, SPMIP5, WNT5B
Column: 41419_2023_5908_MOESM12_ESM.xlsx-All_gene_lists_GMT_13-Unnamed_297
Caption: 2.0-fold change (fc) and adjusted FDR of p < 0.05 (Fig. S1B and Table **S3**)  Table S3

Genes (6): CTSV, HMMR, MICAL1, SFN, SPATA6L, SYTL4
Column: 41419_2023_5908_MOESM12_ESM.xlsx-All_gene_lists_GMT_13-Unnamed_298
Caption: 2.0-fold change (fc) and adjusted FDR of p < 0.05 (Fig. S1B and Table **S3**)  Table S3

Genes (8): AMH, IGF1R, NMNAT2, REX1BD, RNF43, SEC16B, SLC15A2, WNT5B
Column: 41419_2023_5908_MOESM12_ESM.xlsx-All_gene_lists_GMT_13-Unnamed_299
Caption: 2.0-fold change (fc) and adjusted FDR of p < 0.05 (Fig. S1B and Table **S3**)  Table S3

Genes (8): CIB2, COL16A1, CTSV, EFCAB12, PHYHD1, REEP1, SEL1L3, STOX2
Column: 41419_2023_5908_MOESM12_ESM.xlsx-All_gene_lists_GMT_13-Unnamed_300
Caption: 2.0-fold change (fc) and adjusted FDR of p < 0.05 (Fig. S1B and Table **S3**)  Table S3

Genes (9): AADAC, CD8B, DNAJC22, GALNT3, RBM19, SELENOP, SHISA6, SLC6A16, TNNT2
Column: 41419_2023_5908_MOESM12_ESM.xlsx-All_gene_lists_GMT_13-Unnamed_301
Caption: 2.0-fold change (fc) and adjusted FDR of p < 0.05 (Fig. S1B and Table **S3**)  Table S3

Genes (9): CEP126, FAM171A1, FST, ITIH4, MCM10, NOD1, NPFFR1, SMIM34, STOX2
Column: 41419_2023_5908_MOESM12_ESM.xlsx-All_gene_lists_GMT_13-Unnamed_302
Caption: 2.0-fold change (fc) and adjusted FDR of p < 0.05 (Fig. S1B and Table **S3**)  Table S3

Genes (9): AKR7A3, CELSR1, EIF4EBP1, ERVMER34-1, GALNT3, LOC112694756, MYO7B, PRKCH, TNFSF10
Column: 41419_2023_5908_MOESM12_ESM.xlsx-All_gene_lists_GMT_13-Unnamed_303
Caption: 2.0-fold change (fc) and adjusted FDR of p < 0.05 (Fig. S1B and Table **S3**)  Table S3

Genes (9): C5AR2, CCDC68, CLASRP, FAM171A1, KRT80, RAB27B, RHOV, SOD3, ZNF280B
Column: 41419_2023_5908_MOESM12_ESM.xlsx-All_gene_lists_GMT_13-Unnamed_304
Caption: 2.0-fold change (fc) and adjusted FDR of p < 0.05 (Fig. S1B and Table **S3**)  Table S3

Genes (8): CACNB1, CR2, EML3, ESPN, GPR156, GSTM5, SIAH2, ZNF280B
Column: 41419_2023_5908_MOESM12_ESM.xlsx-All_gene_lists_GMT_13-Unnamed_305
Caption: 2.0-fold change (fc) and adjusted FDR of p < 0.05 (Fig. S1B and Table **S3**)  Table S3

Genes (9): BRIP1, CAVIN2, LRGUK, NXPH3, PML, SIDT1, SLC22A3, SLC7A5, XKR9
Column: 41419_2023_5908_MOESM12_ESM.xlsx-All_gene_lists_GMT_13-Unnamed_306
Caption: 2.0-fold change (fc) and adjusted FDR of p < 0.05 (Fig. S1B and Table **S3**)  Table S3

Genes (9): ADGRG6, DDIT4, DEPP1, DIS3L2, IFIT2, KCNH1, KCNMA1, LIF, STON2
Column: 41419_2023_5908_MOESM12_ESM.xlsx-All_gene_lists_GMT_13-Unnamed_307
Caption: 2.0-fold change (fc) and adjusted FDR of p < 0.05 (Fig. S1B and Table **S3**)  Table S3

Genes (9): ALCAM, DENND3, HERC6, MMP17, NTRK2, P2RX5, PIM2, RTL1, SLC29A4
Column: 41419_2023_5908_MOESM12_ESM.xlsx-All_gene_lists_GMT_13-Unnamed_308
Caption: 2.0-fold change (fc) and adjusted FDR of p < 0.05 (Fig. S1B and Table **S3**)  Table S3

Genes (9): ARHGEF1, C1QTNF5, CENPE, CMYA5, CR2, DRC11, FMO3, PCSK6, PRSS16
Column: 41419_2023_5908_MOESM12_ESM.xlsx-All_gene_lists_GMT_13-Unnamed_309
Caption: 2.0-fold change (fc) and adjusted FDR of p < 0.05 (Fig. S1B and Table **S3**)  Table S3

Genes (9): ACSL6, COL4A4, DEPP1, ENTPD8, MAPKBP1, SACK1D, SEMA3C, SLC7A5, SYT17
Column: 41419_2023_5908_MOESM12_ESM.xlsx-All_gene_lists_GMT_13-Unnamed_310
Caption: 2.0-fold change (fc) and adjusted FDR of p < 0.05 (Fig. S1B and Table **S3**)  Table S3

Genes (9): ADGRG6, ADRA2A, B3GAT1, CRAT, CSRNP3, MYO9B, NANOS1, RGS11, STEAP3
Column: 41419_2023_5908_MOESM12_ESM.xlsx-All_gene_lists_GMT_13-Unnamed_311
Caption: 2.0-fold change (fc) and adjusted FDR of p < 0.05 (Fig. S1B and Table **S3**)  Table S3

Genes (9): BCL11B, CFI, FGF7, HOXD8, IFNAR2-IL10RB, IGF2BP1, IGSF9B, OLFM1, PPP1R12C
Column: 41419_2023_5908_MOESM12_ESM.xlsx-All_gene_lists_GMT_13-Unnamed_312
Caption: 2.0-fold change (fc) and adjusted FDR of p < 0.05 (Fig. S1B and Table **S3**)  Table S3

Genes (9): ANKRD22, CFI, CLU, COX6C, MPP7, MRPS30, PFKP, PLXNB3, STK10
Column: 41419_2023_5908_MOESM12_ESM.xlsx-All_gene_lists_GMT_13-Unnamed_313
Caption: 2.0-fold change (fc) and adjusted FDR of p < 0.05 (Fig. S1B and Table **S3**)  Table S3

Genes (9): ABCF2-H2BK1, CFAP69, NEK2, NUDT8, PAK3, PLAT, RALGDS, SCNN1A, TSPAN1
Column: 41419_2023_5908_MOESM12_ESM.xlsx-All_gene_lists_GMT_13-Unnamed_314
Caption: 2.0-fold change (fc) and adjusted FDR of p < 0.05 (Fig. S1B and Table **S3**)  Table S3

Genes (9): ACSL6, ADTRP, CD52, CDH23, FAM47E, FBP1, NEURL1, PNPLA6, SPNS2
Column: 41419_2023_5908_MOESM12_ESM.xlsx-All_gene_lists_GMT_13-Unnamed_315
Caption: 2.0-fold change (fc) and adjusted FDR of p < 0.05 (Fig. S1B and Table **S3**)  Table S3

Genes (9): ARNT2, ETV7, KCNN4, PREX1, RTP4, SCAPER, SLC6A9, TRMT9B, ZFHX4
Column: 41419_2023_5908_MOESM12_ESM.xlsx-All_gene_lists_GMT_13-Unnamed_316
Caption: 2.0-fold change (fc) and adjusted FDR of p < 0.05 (Fig. S1B and Table **S3**)  Table S3

Genes (8): CENPA, CHAD, CYBRD1, EPHB6, PGM2L1, PRR36, RRM2, TLL1
Column: 41419_2023_5908_MOESM12_ESM.xlsx-All_gene_lists_GMT_13-Unnamed_317
Caption: 2.0-fold change (fc) and adjusted FDR of p < 0.05 (Fig. S1B and Table **S3**)  Table S3

Genes (7): ADAMTS5, ARFGEF3, EFNA3, KCNJ6, NDC80, NR4A2, SAMD11
Column: 41419_2023_5908_MOESM12_ESM.xlsx-All_gene_lists_GMT_13-Unnamed_318
Caption: 2.0-fold change (fc) and adjusted FDR of p < 0.05 (Fig. S1B and Table **S3**)  Table S3

Genes (8): BAIAP3, CHI3L2, EFS, GIPR, MZB1, NUF2, SP140, TMEM119
Column: 41419_2023_5908_MOESM12_ESM.xlsx-All_gene_lists_GMT_13-Unnamed_319
Caption: 2.0-fold change (fc) and adjusted FDR of p < 0.05 (Fig. S1B and Table **S3**)  Table S3

Genes (8): AKR1C1, FAM180A, MEOX2, NCAPG, SLC7A8, SVEP1, TNFRSF9, TUBA4A
Column: 41419_2023_5908_MOESM12_ESM.xlsx-All_gene_lists_GMT_13-Unnamed_320
Caption: 2.0-fold change (fc) and adjusted FDR of p < 0.05 (Fig. S1B and Table **S3**)  Table S3

Genes (7): COL9A2, FOXQ1, INPP4B, ITGA7, LAPTM4B, LRP8, NALCN
Column: 41419_2023_5908_MOESM12_ESM.xlsx-All_gene_lists_GMT_13-Unnamed_321
Caption: 2.0-fold change (fc) and adjusted FDR of p < 0.05 (Fig. S1B and Table **S3**)  Table S3

Genes (8): GPRIN1, GSTO2, H1-1, KCNN4, PCDH19, UNC13D, UTP14C, WTIP
Column: 41419_2023_5908_MOESM12_ESM.xlsx-All_gene_lists_GMT_13-Unnamed_322
Caption: 2.0-fold change (fc) and adjusted FDR of p < 0.05 (Fig. S1B and Table **S3**)  Table S3

Genes (8): AIF1L, BTG2, KCNJ6, MAP6, RIMS3, STEAP2, TMEM63C, UBE2C
Column: 41419_2023_5908_MOESM12_ESM.xlsx-All_gene_lists_GMT_13-Unnamed_323
Caption: 2.0-fold change (fc) and adjusted FDR of p < 0.05 (Fig. S1B and Table **S3**)  Table S3

Genes (8): ACSS3, DLGAP5, JAKMIP3, MPHOSPH6, NPAS2, QPRT, SPATA18, UCHL1
Column: 41419_2023_5908_MOESM12_ESM.xlsx-All_gene_lists_GMT_13-Unnamed_324
Caption: 2.0-fold change (fc) and adjusted FDR of p < 0.05 (Fig. S1B and Table **S3**)  Table S3

Genes (8): ABTB3, CHI3L2, CRIP1, DCHS2, FGD3, OR13G1, PAPSS2, PTCH2
Column: 41419_2023_5908_MOESM12_ESM.xlsx-All_gene_lists_GMT_13-Unnamed_325
Caption: 2.0-fold change (fc) and adjusted FDR of p < 0.05 (Fig. S1B and Table **S3**)  Table S3

Genes (7): ASTN2, CRACR2B, FOXQ1, HID1, KCNA2, NPAS2, TBC1D9
Column: 41419_2023_5908_MOESM12_ESM.xlsx-All_gene_lists_GMT_13-Unnamed_326
Caption: 2.0-fold change (fc) and adjusted FDR of p < 0.05 (Fig. S1B and Table **S3**)  Table S3

Genes (8): EFHD1, FAT1, H1-1, MN1, PCDHGA1, SIGLEC15, SMIM31, STAC
Column: 41419_2023_5908_MOESM12_ESM.xlsx-All_gene_lists_GMT_13-Unnamed_327
Caption: 2.0-fold change (fc) and adjusted FDR of p < 0.05 (Fig. S1B and Table **S3**)  Table S3

Genes (7): AIF1L, BNIPL, CCL22, CHIT1, IGFBPL1, SLC38A11, TRIM46
Column: 41419_2023_5908_MOESM12_ESM.xlsx-All_gene_lists_GMT_13-Unnamed_328
Caption: 2.0-fold change (fc) and adjusted FDR of p < 0.05 (Fig. S1B and Table **S3**)  Table S3

Genes (8): GALNT6, IL12RB2, IL32, KCNJ11, NDNF, SCN4B, TMEM45A, UCHL1
Column: 41419_2023_5908_MOESM12_ESM.xlsx-All_gene_lists_GMT_13-Unnamed_329
Caption: 2.0-fold change (fc) and adjusted FDR of p < 0.05 (Fig. S1B and Table **S3**)  Table S3

Genes (6): AKR1C2, CD7, CH25H, MLLT6, SPATA24, SPTBN4
Column: 41419_2023_5908_MOESM12_ESM.xlsx-All_gene_lists_GMT_13-Unnamed_330
Caption: 2.0-fold change (fc) and adjusted FDR of p < 0.05 (Fig. S1B and Table **S3**)  Table S3

Genes (7): CAPN9, CELF4, GJA1, H1-5, HOXA5, KCNA2, PDE9A
Column: 41419_2023_5908_MOESM12_ESM.xlsx-All_gene_lists_GMT_13-Unnamed_331
Caption: 2.0-fold change (fc) and adjusted FDR of p < 0.05 (Fig. S1B and Table **S3**)  Table S3

Genes (8): HSPB6, IFIH1, LIMCH1, LRRN4CL, MPP2, MSL1, STAC, TMEM200C
Column: 41419_2023_5908_MOESM12_ESM.xlsx-All_gene_lists_GMT_13-Unnamed_332
Caption: 2.0-fold change (fc) and adjusted FDR of p < 0.05 (Fig. S1B and Table **S3**)  Table S3

Genes (8): ANXA9, CENPW, CYP4F12, DACT3, GALNT5, GBP1, IGFBPL1, MROH9
Column: 41419_2023_5908_MOESM12_ESM.xlsx-All_gene_lists_GMT_13-Unnamed_333
Caption: 2.0-fold change (fc) and adjusted FDR of p < 0.05 (Fig. S1B and Table **S3**)  Table S3

Genes (7): C1orf21, DNAH3, EMX1, FAM184B, PITX1, PLEKHH2, RAD54L
Column: 41419_2023_5908_MOESM12_ESM.xlsx-All_gene_lists_GMT_13-Unnamed_334
Caption: 2.0-fold change (fc) and adjusted FDR of p < 0.05 (Fig. S1B and Table **S3**)  Table S3

Genes (8): ADGRB2, FCGR3A, IL12RB2, PDZK1, PRF1, SLC2A5, SLIT3, ZNF214
Column: 41419_2023_5908_MOESM12_ESM.xlsx-All_gene_lists_GMT_13-Unnamed_335
Caption: 2.0-fold change (fc) and adjusted FDR of p < 0.05 (Fig. S1B and Table **S3**)  Table S3

Genes (8): COL13A1, GDF15, ITIH5, MELK, MND1, PDLIM4, TRIM2, VAV3
Column: 41419_2023_5908_MOESM12_ESM.xlsx-All_gene_lists_GMT_13-Unnamed_336
Caption: 2.0-fold change (fc) and adjusted FDR of p < 0.05 (Fig. S1B and Table **S3**)  Table S3

Genes (6): CELF4, DUSP1, EDN1, RTN4RL1, RUNX3, SLC16A6
Column: 41419_2023_5908_MOESM12_ESM.xlsx-All_gene_lists_GMT_13-Unnamed_337
Caption: 2.0-fold change (fc) and adjusted FDR of p < 0.05 (Fig. S1B and Table **S3**)  Table S3

Genes (8): C14orf132, CENPW, DDIAS, LYPD5, MED12L, TMSB15C, ZMYND10, ZNF423
Column: 41419_2023_5908_MOESM12_ESM.xlsx-All_gene_lists_GMT_13-Unnamed_338
Caption: 2.0-fold change (fc) and adjusted FDR of p < 0.05 (Fig. S1B and Table **S3**)  Table S3

Genes (8): LEPR, MATN3, MCTP2, PODN, PRF1, RETREG1, SDC1, SLCO2A1
Column: 41419_2023_5908_MOESM12_ESM.xlsx-All_gene_lists_GMT_13-Unnamed_339
Caption: 2.0-fold change (fc) and adjusted FDR of p < 0.05 (Fig. S1B and Table **S3**)  Table S3

Genes (8): DNAAF1, FAM234B, H2AC11, IL2RA, KIFC3, MAP3K21, SLC2A3, TBC1D30
Column: 41419_2023_5908_MOESM12_ESM.xlsx-All_gene_lists_GMT_13-Unnamed_340
Caption: 2.0-fold change (fc) and adjusted FDR of p < 0.05 (Fig. S1B and Table **S3**)  Table S3

Genes (7): CIMAP3, CLSPN, DNAI7, MROH9, OTX1, TMPRSS6, TRIM2
Column: 41419_2023_5908_MOESM12_ESM.xlsx-All_gene_lists_GMT_13-Unnamed_341
Caption: 2.0-fold change (fc) and adjusted FDR of p < 0.05 (Fig. S1B and Table **S3**)  Table S3

Genes (7): CCDC9B, ELAPOR1, EMCN, F3, MEI1, PPM1J, TTC39A
Column: 41419_2023_5908_MOESM12_ESM.xlsx-All_gene_lists_GMT_13-Unnamed_342
Caption: 2.0-fold change (fc) and adjusted FDR of p < 0.05 (Fig. S1B and Table **S3**)  Table S3

Genes (8): ADAMTS3, ARHGAP20, GAMT, GZMB, LAMP5, LYPD5, ORC1, TMEM45B
Column: 41419_2023_5908_MOESM12_ESM.xlsx-All_gene_lists_GMT_13-Unnamed_343
Caption: 2.0-fold change (fc) and adjusted FDR of p < 0.05 (Fig. S1B and Table **S3**)  Table S3

Genes (6): CYP1B1, KCNA1, LASP1, MAP3K21, MYEF2, TMPRSS13
Column: 41419_2023_5908_MOESM12_ESM.xlsx-All_gene_lists_GMT_13-Unnamed_344
Caption: 2.0-fold change (fc) and adjusted FDR of p < 0.05 (Fig. S1B and Table **S3**)  Table S3

Genes (8): ACAN, COL4A5, HMCN2, KRT86, MEIS2, NFIL3, PRLR, SLFN13
Column: 41419_2023_5908_MOESM12_ESM.xlsx-All_gene_lists_GMT_13-Unnamed_345
Caption: 2.0-fold change (fc) and adjusted FDR of p < 0.05 (Fig. S1B and Table **S3**)  Table S3

Genes (8): ATP6V1B1, CD247, CELSR2, OTX1, PREX2, PRR15L, SLC35F2, ST8SIA1
Column: 41419_2023_5908_MOESM12_ESM.xlsx-All_gene_lists_GMT_13-Unnamed_346
Caption: 2.0-fold change (fc) and adjusted FDR of p < 0.05 (Fig. S1B and Table **S3**)  Table S3

Genes (8): ABLIM3, CCNA2, DCLK2, DSCC1, ERMN, FRMPD2, IL6ST, POU2F3
Column: 41419_2023_5908_MOESM12_ESM.xlsx-All_gene_lists_GMT_13-Unnamed_347
Caption: 2.0-fold change (fc) and adjusted FDR of p < 0.05 (Fig. S1B and Table **S3**)  Table S3

Genes (8): EFCAB6, GLI1, IFITM1, NGFR, NIPAL1, OPN3, PDE2A, ST6GAL1
Column: 41419_2023_5908_MOESM12_ESM.xlsx-All_gene_lists_GMT_13-Unnamed_348
Caption: 2.0-fold change (fc) and adjusted FDR of p < 0.05 (Fig. S1B and Table **S3**)  Table S3

Genes (8): ABCC4, CDK1, CMBL, EXO1, RAI2, REPS2, STX1B, ULBP3
Column: 41419_2023_5908_MOESM12_ESM.xlsx-All_gene_lists_GMT_13-Unnamed_349
Caption: 2.0-fold change (fc) and adjusted FDR of p < 0.05 (Fig. S1B and Table **S3**)  Table S3

Genes (8): AMPH, CACNA1G, GARIN6, MKI67, NWD1, RAB6B, SCN3B, TPX2
Column: 41419_2023_5908_MOESM12_ESM.xlsx-All_gene_lists_GMT_13-Unnamed_350
Caption: 2.0-fold change (fc) and adjusted FDR of p < 0.05 (Fig. S1B and Table **S3**)  Table S3

Genes (7): ASPM, GPR160, KCNK5, KIF2C, PDLIM1, SYCP3, YPEL4
Column: 41419_2023_5908_MOESM12_ESM.xlsx-All_gene_lists_GMT_13-Unnamed_351
Caption: 2.0-fold change (fc) and adjusted FDR of p < 0.05 (Fig. S1B and Table **S3**)  Table S3

Genes (8): ABCC2, BHMT2, CACNA1F, CD48, CNKSR3, FA2H, N4BP3, UNC5A
Column: 41419_2023_5908_MOESM12_ESM.xlsx-All_gene_lists_GMT_13-Unnamed_352
Caption: 2.0-fold change (fc) and adjusted FDR of p < 0.05 (Fig. S1B and Table **S3**)  Table S3

Genes (5): PBK, PLAGL1, SLC16A10, TGFBR3, ZDHHC11
Column: 41419_2023_5908_MOESM12_ESM.xlsx-All_gene_lists_GMT_13-Unnamed_353
Caption: 2.0-fold change (fc) and adjusted FDR of p < 0.05 (Fig. S1B and Table **S3**)  Table S3

Genes (8): ARHGEF25, CCNE1, EGFL6, GALNT15, GZMB, KCNC4, OGN, RSPH1
Column: 41419_2023_5908_MOESM12_ESM.xlsx-All_gene_lists_GMT_13-Unnamed_354
Caption: 2.0-fold change (fc) and adjusted FDR of p < 0.05 (Fig. S1B and Table **S3**)  Table S3

Genes (7): CFAP43, P2RY6, SLC15A2, SMIM22, ST8SIA1, TPO, TTC22
Column: 41419_2023_5908_MOESM12_ESM.xlsx-All_gene_lists_GMT_13-Unnamed_355
Caption: 2.0-fold change (fc) and adjusted FDR of p < 0.05 (Fig. S1B and Table **S3**)  Table S3

Genes (8): CCDC158, CDK15, MAD2L1, NIPAL1, NXN, SLCO4C1, TSPAN13, WLS
Column: 41419_2023_5908_MOESM12_ESM.xlsx-All_gene_lists_GMT_13-Unnamed_356
Caption: 2.0-fold change (fc) and adjusted FDR of p < 0.05 (Fig. S1B and Table **S3**)  Table S3

Genes (8): C17orf58, CCDC80, ITM2C, KIF18B, KSR2, NCMAP, OAS2, RUNX1T1
Column: 41419_2023_5908_MOESM12_ESM.xlsx-All_gene_lists_GMT_13-Unnamed_357
Caption: 2.0-fold change (fc) and adjusted FDR of p < 0.05 (Fig. S1B and Table **S3**)  Table S3

Genes (8): AK5, AMZ1, ANXA1, LCN12, SLC6A16, TLE1, ULBP3, ZNF469
Column: 41419_2023_5908_MOESM12_ESM.xlsx-All_gene_lists_GMT_13-Unnamed_358
Caption: 2.0-fold change (fc) and adjusted FDR of p < 0.05 (Fig. S1B and Table **S3**)  Table S3

Genes (7): ATP7B, COL4A3, EFCAB12, HJURP, IRAK3, PLEKHD1, TSPAN2
Column: 41419_2023_5908_MOESM12_ESM.xlsx-All_gene_lists_GMT_13-Unnamed_359
Caption: 2.0-fold change (fc) and adjusted FDR of p < 0.05 (Fig. S1B and Table **S3**)  Table S3

Genes (8): AKR1E2, CSRNP1, KITLG, NME5, NPFFR1, NWD1, PGM5, SLC5A6
Column: 41419_2023_5908_MOESM12_ESM.xlsx-All_gene_lists_GMT_13-Unnamed_360
Caption: 2.0-fold change (fc) and adjusted FDR of p < 0.05 (Fig. S1B and Table **S3**)  Table S3

Genes (8): DCLK1, FBLN5, GLI3, HOXB2, MEX3A, SEL1L3, TMEM154, TNFSF10
Column: 41419_2023_5908_MOESM12_ESM.xlsx-All_gene_lists_GMT_13-Unnamed_361
Caption: 2.0-fold change (fc) and adjusted FDR of p < 0.05 (Fig. S1B and Table **S3**)  Table S3

Genes (8): GPR156, KCNK5, KRT18, LANCL2, LRIG3, PCSK5, SRRM3, STK32B
Column: 41419_2023_5908_MOESM12_ESM.xlsx-All_gene_lists_GMT_13-Unnamed_362
Caption: 2.0-fold change (fc) and adjusted FDR of p < 0.05 (Fig. S1B and Table **S3**)  Table S3

Genes (8): CD300E, E2F8, KLHDC9, MEOX1, PXDC1, ROBO3, SLC16A10, ZNF552
Column: 41419_2023_5908_MOESM12_ESM.xlsx-All_gene_lists_GMT_13-Unnamed_363
Caption: 2.0-fold change (fc) and adjusted FDR of p < 0.05 (Fig. S1B and Table **S3**)  Table S3

Genes (8): CD82, EGFL6, IQGAP3, LFNG, MALL, ROR1, SMIM34, VWA2
Column: 41419_2023_5908_MOESM12_ESM.xlsx-All_gene_lists_GMT_13-Unnamed_364
Caption: 2.0-fold change (fc) and adjusted FDR of p < 0.05 (Fig. S1B and Table **S3**)  Table S3

Genes (7): CASP10, DDIT4, DOC2A, EPN3, IGDCC4, SLC16A9, TTC22
Column: 41419_2023_5908_MOESM12_ESM.xlsx-All_gene_lists_GMT_13-Unnamed_365
Caption: 2.0-fold change (fc) and adjusted FDR of p < 0.05 (Fig. S1B and Table **S3**)  Table S3

Genes (8): DNAAF11, DOCK3, EVC2, IDH2, NHERF1, SAPCD2, SERHL2, SLCO4C1
Column: 41419_2023_5908_MOESM12_ESM.xlsx-All_gene_lists_GMT_13-Unnamed_366
Caption: 2.0-fold change (fc) and adjusted FDR of p < 0.05 (Fig. S1B and Table **S3**)  Table S3

Genes (8): ADD2, APOC1, CPNE5, HLF, NCMAP, NDRG2, SLC19A2, UBXN10
Column: 41419_2023_5908_MOESM12_ESM.xlsx-All_gene_lists_GMT_13-Unnamed_367
Caption: 2.0-fold change (fc) and adjusted FDR of p < 0.05 (Fig. S1B and Table **S3**)  Table S3

Genes (7): H2AC14, NFAM1, POLQ, PSD3, SIAH2, SPRY1, TOX
Column: 41419_2023_5908_MOESM12_ESM.xlsx-All_gene_lists_GMT_13-Unnamed_368
Caption: 2.0-fold change (fc) and adjusted FDR of p < 0.05 (Fig. S1B and Table **S3**)  Table S3

Genes (7): AQP1, CAMK1D, LETM2, SGO1, SPAG5, ZBTB7C, ZNF92
Column: 41419_2023_5908_MOESM12_ESM.xlsx-All_gene_lists_GMT_13-Unnamed_369
Caption: 2.0-fold change (fc) and adjusted FDR of p < 0.05 (Fig. S1B and Table **S3**)  Table S3

Genes (8): CCDC180, DEPTOR, FREM1, GNAO1, H2BC17, HMMR, NDRG1, PDZD2
Column: 41419_2023_5908_MOESM12_ESM.xlsx-All_gene_lists_GMT_13-Unnamed_370
Caption: 2.0-fold change (fc) and adjusted FDR of p < 0.05 (Fig. S1B and Table **S3**)  Table S3

Genes (8): ACADSB, AKR1E2, ATP1B2, FHOD1, P2RY8, PFKP, SORD, TUB
Column: 41419_2023_5908_MOESM12_ESM.xlsx-All_gene_lists_GMT_13-Unnamed_371
Caption: 2.0-fold change (fc) and adjusted FDR of p < 0.05 (Fig. S1B and Table **S3**)  Table S3

Genes (6): CCN3, COL25A1, INPP5J, MAP3K5, RHOJ, SEL1L3
Column: 41419_2023_5908_MOESM12_ESM.xlsx-All_gene_lists_GMT_13-Unnamed_372
Caption: 2.0-fold change (fc) and adjusted FDR of p < 0.05 (Fig. S1B and Table **S3**)  Table S3

Genes (6): ANKRD20A1, CKAP2L, LANCL2, LYPD6B, PDE1C, TTYH3
Column: 41419_2023_5908_MOESM12_ESM.xlsx-All_gene_lists_GMT_13-Unnamed_373
Caption: 2.0-fold change (fc) and adjusted FDR of p < 0.05 (Fig. S1B and Table **S3**)  Table S3

Genes (7): CCDC40, DDI1, ETV7, LRRC17, MCM10, SLC29A4, TNFRSF11B
Column: 41419_2023_5908_MOESM12_ESM.xlsx-All_gene_lists_GMT_13-Unnamed_374
Caption: 2.0-fold change (fc) and adjusted FDR of p < 0.05 (Fig. S1B and Table **S3**)  Table S3

Genes (7): GPR63, GSTM2, KIF4A, LRP8, PLIN4, PNPLA7, RBMS3
Column: 41419_2023_5908_MOESM12_ESM.xlsx-All_gene_lists_GMT_13-Unnamed_375
Caption: 2.0-fold change (fc) and adjusted FDR of p < 0.05 (Fig. S1B and Table **S3**)  Table S3

Genes (6): CLCN4, EIF4EBP1, MACIR, PLXNB3, SORCS2, TBX18
Column: 41419_2023_5908_MOESM12_ESM.xlsx-All_gene_lists_GMT_13-Unnamed_376
Caption: 2.0-fold change (fc) and adjusted FDR of p < 0.05 (Fig. S1B and Table **S3**)  Table S3

Genes (6): ABCG2, DIAPH3, GEM, KRT80, MID1, NAV3
Column: 41419_2023_5908_MOESM12_ESM.xlsx-All_gene_lists_GMT_13-Unnamed_377
Caption: 2.0-fold change (fc) and adjusted FDR of p < 0.05 (Fig. S1B and Table **S3**)  Table S3

Genes (7): CD300E, HMGB3, MMP16, PAX6, PLXNA4, RASEF, TFPI
Column: 41419_2023_5908_MOESM12_ESM.xlsx-All_gene_lists_GMT_13-Unnamed_378
Caption: 2.0-fold change (fc) and adjusted FDR of p < 0.05 (Fig. S1B and Table **S3**)  Table S3

Genes (6): BRIP1, GPR162, HOXB3, NUDT8, PLAG1, SRPX
Column: 41419_2023_5908_MOESM12_ESM.xlsx-All_gene_lists_GMT_13-Unnamed_379
Caption: 2.0-fold change (fc) and adjusted FDR of p < 0.05 (Fig. S1B and Table **S3**)  Table S3

Genes (7): CLDN11, DDIT4, LRRC49, LTBP4, ME1, PCP4L1, RARA
Column: 41419_2023_5908_MOESM12_ESM.xlsx-All_gene_lists_GMT_13-Unnamed_380
Caption: 2.0-fold change (fc) and adjusted FDR of p < 0.05 (Fig. S1B and Table **S3**)  Table S3

Genes (7): AURKA, CREB3L4, DNALI1, DOCK3, FAT4, PCBP3, TSHZ2
Column: 41419_2023_5908_MOESM12_ESM.xlsx-All_gene_lists_GMT_13-Unnamed_381
Caption: 2.0-fold change (fc) and adjusted FDR of p < 0.05 (Fig. S1B and Table **S3**)  Table S3

Genes (6): ADAMTSL4, CHL1, CMYA5, EPCAM, NKG7, RSPO3
Column: 41419_2023_5908_MOESM12_ESM.xlsx-All_gene_lists_GMT_13-Unnamed_382
Caption: 2.0-fold change (fc) and adjusted FDR of p < 0.05 (Fig. S1B and Table **S3**)  Table S3

Genes (7): AGAP9, BCL2, C1QTNF3, DNAH6, IL32, PIM2, TRIP13
Column: 41419_2023_5908_MOESM12_ESM.xlsx-All_gene_lists_GMT_13-Unnamed_383
Caption: 2.0-fold change (fc) and adjusted FDR of p < 0.05 (Fig. S1B and Table **S3**)  Table S3

Genes (7): BCAM, CENPE, CYP39A1, EFCC1, JUNB, LAMA2, PGM2L1
Column: 41419_2023_5908_MOESM12_ESM.xlsx-All_gene_lists_GMT_13-Unnamed_384
Caption: 2.0-fold change (fc) and adjusted FDR of p < 0.05 (Fig. S1B and Table **S3**)  Table S3

Paper: PMC10338679 (part 4 of 9)
